Paper: PMC11550553
Source: Rummagene, which extracts columns of genes from supplementary tables. Genes are given as human symbols even where the study used another organism, and not in the table's order.

Column: 40104_2024_1112_MOESM1_ESM.docx-0-Gene
Genes (18): BAK1, CLDN3, CDH1, IL6, CXCL8, VDR, DDIT3, OCLN, HSPA5, CLDN1, CASP8, TJP1, CASP3, BAX, CLDN4, RPS9, F11R, TJP2
